Gene lists read by software from the paper's tables and supplementary files (Rummagene). Names were converted to human gene symbols, whatever the organism studied; row order is not kept.

Genes (5): CAPZA1 ITGA10 RGSL1 RPAP2 SPAG17
Column: AJA-27-245.nxml-Supplementary_Table_1-Human_symbol

Paper: PMC11949450
